Paper: PMC4786220
Source: Rummagene, which extracts columns of genes from supplementary tables. Genes are given as human symbols even where the study used another organism, and not in the table's order.

Column: pone.0149833.s009.xlsx-S6_Table-Unnamed_2
Caption: 90 percent of the variants identified by WGS and interrogated by the 200-gene assay (**S6 Table**)  Detected variants for both whole genome sequencing (WGS) and Oncovar assay in cell lines SB.06 and SB.07.(XLSX)  Click here for additional data file
Genes (8): MUC17 KRAS TP53 SMAD4 PIK3CA SLC49A4 BAP1 ALK

Column: pone.0149833.s010.xlsx-S7_Table-Table_S7_Symbols_and_names_of_genes_in_axon_guidance_pathway
Caption: Genes listed in the KEGG database as part of axon guidance signaling (**S7 Table**)  Symbols and names of genes in axon guidance pathway.(XLSX)  Click here for additional data file
Genes (129): GNAI2 LIMK2 FYN UNC5C EFNA2 ARHGEF12 SEMA4B SEMA4D SRGAP3 PAK4 SLIT3 SEMA3B EPHA1 SEMA3E PAK2 RHOD ABLIM1 EFNA3 EPHA4 SEMA5A SEMA4G PPP3R2 PAK5 ROBO2 MAPK3 NTNG1 RAC2 EPHA8 EPHA3 DCC RAC1 EPHA2 ROCK2 SLIT2 PPP3CB RGS3 SEMA6D PPP3CA EPHB6 SEMA6C NFATC2 NCK2 DPYSL5 CFL1 PAK3 CDC42 ABL1 GNAI3 LRRC4C MAPK1 HRAS PAK1 PPP3R1 UNC5D RASA1 UNC5A EFNB2 NRP1 ROBO3 PLXNC1 SEMA3F CHP1 SRGAP1 ROCK1 FES SEMA4A GSK3B CDK5 NFAT5 L1CAM CXCR4 NTN4 UNC5B GNAI1 CHP2 EPHA5 EPHA7 SEMA6A DPYSL2 NRAS SLIT1 NTN1 NCK1 NGEF MET EPHB4 RHOA RND1 SEMA4F EPHB2 EFNA5 EFNB1 EPHB1 PTK2 EPHA6 EFNA4 CFL2 RAC3 SRGAP2 PLXNA3 PLXNA2 PLXNA1 SEMA3D PLXNB2 NFATC3 CXCL12 SEMA6B PLXNB1 ABLIM3 ITGB1 SEMA4C LIMK1 NFATC1 SEMA7A ABLIM2 PPP3CC EFNB3 NTN3 SEMA3A SEMA5B ROBO1 EFNA1 SEMA3C PAK6 NFATC4 SEMA3G KRAS EPHB3 PLXNB3

Column: pone.0149833.s012.xlsx-S9_Table-Table_S9_Symbols_and_names_of_genes_included_in_Oncovar_assay
Caption: Symbols and names of genes included in Oncovar assay.(XLSX)  Click here for additional data file
Genes (241): DNMT3A SMO H3-3A EP300 TMEM127 LTK ASXL1 SOCS1 MYC NTRK1 SDHC BUB1B CDK6 SH2B3 AKT1 JAK2 CRLF2 KIF1B ERBB4 PTPRD CSF1R TFE3 KRAS TOP1 ALK PDGFRA CDK12 KDM6A TRRAP PMS2 FBXO11 SMAD3 TNFAIP3 KMT2B GTF2I CDK8 CDH20 IRS2 MDM2 SRSF2 ATRX HSP90AA1 SRC PLCG1 MUTYH GATA2 PAK3 FGFR3 ARID2 CCND3 CCND1 MEN1 PAX5 TSC2 CHEK2 SMARCB1 RAC1 MLH1 RUNX1 FBXW7 SMARCA4 CTNNA1 MITF PIK3R1 CDH2 EPHA6 FGFR4 KDM5C TENT5C NFE2L2 MAP2K2 NF1 EGFR FLT1 FH NBN FNIP1 EZH2 RICTOR ESR1 ARID1B PALB2 EPHB1 CARD11 SOX10 CUL3 PIK3CA PRDM1 ATM EML4 FNIP2 KEAP1 IKBKE PRKAR1A PRKDC WT1 MSH2 CRKL CIC ROS1 MSH6 STAG2 IGF2R CUL2 MYD88 ABL1 MYCL TRAF7 KIT SDHD MPL NF2 GNAQ SOX2 PTCH1 MAX RPTOR EPHA7 WRN MET MYCN BAP1 AURKA AKT3 APC POT1 AURKB JAK1 CTNNB1 CEBPA CHEK1 TP53 H3C2 SDHAF3 PPP2R1A HRAS CDKN2A TBX22 TET2 NOTCH2 GATA1 HNF1A GNAS CYLD FLT4 STAT3 ARID1A SDHAF1 TSHR KDR STAG1 BCL2 SMAD2 ACVR1B CREBBP PTEN IDH2 EPHA3 AXIN1 PHOX2B BRCA2 DAXX SUFU LRP1B EPHB6 NKX2-1 RET NRAS GUCY1A2 ADGRA2 MDM4 FOXL2 ELOC RB1 TGFBR2 FGFR2 NTRK3 AMER1 ELOB RNF43 BRCA1 AKT2 STK11 JAK3 GNA11 TSC1 MRE11 AR ERBB2 MTOR U2AF1 PBRM1 SYK SDHAF2 RARA EPHA5 SIRT1 IDH1 FGFR1 BRAF IGF1R HOXA3 GATA3 SF3B1 MCL1 RAF1 MAP2K4 CDC73 SDHA INHBA SDHB SMAD4 CDH1 KMT2A CBL XPO1 ZRSR2 KCNJ5 SETD2 ERBB3 USP9X RECQL4 NOTCH1 NPM1 FLCN DICER1 CCNE1 MAP2K1 FLT3 PKHD1 PDGFRB KLF6 KMT2C PMS1 CDK4 CDH5 PTPN11 EPHB4 MGMT VHL ARFRP1

Column: pone.0149833.s007.xlsx-S4_Table-Unnamed_1
Caption: and 22 and 19 insertions and 6 and 5 splice region variants. S3 and **S4**  Summary of exomic somatic variants identified in SB.07 by whole genome sequencing, see S5 Table for annotation legend.(XLSX)  Click here for additional data file
Genes (171): PRRC2A MPP7 CIMIP2A BAP1 ZNF322 RASSF1 NCOR2 VPS33B C2CD4C TARS2 PEAK1 TAS2R19 PLIN4 ZNF598 GREB1 MTUS2 CNTNAP5 SYNGAP1 RBMXL1 ATR SORBS2 CYP2C19 PLA2G7 RASA2 HTATIP2 ADAM20 TAX1BP1 RGP1 CSMD2 SCAF1 JARID2 UGT1A5 SYNE1 GRM6 OPA1 IRF2BPL BMPR1A FLG SPAG1 AHNAK2 TUB CDHR5 HLA-DQB1 OR8U1 TP53 LPGAT1 NEFM TM9SF3 MGAT5B ERBIN OR2AE1 DNAH11 BTN3A1 RANBP17 OR4C45 SPRN CALD1 VWA5A PRSS3 PTPN7 TRRAP FLG2 ERAP2 OR4C3 ZNF717 IFITM10 CRPPA PLXNA3 MUC16 LRP1B GPR158 TTN SOX5 ST3GAL6 COPS8 RGS7 CPEB4 TRIM8 KMT2C VPS13A CRELD1 OR4F6 FCGBP MTMR14 PRRC2C RASGRP3 PIK3CA TBC1D24 DSC1 THOC2 APLP1 CD276 HAUS5 VWA3A PCMTD1 DOCK11 GK2 ZNF396 MRTFB HRNR PCDH15 EYS SRCAP BARHL1 LRFN2 EVPL COBL ADAMTS12 GSTP1 STX10 MACF1 ARHGAP18 ALK HGS EPHA8 PRSS16 FAM204A TTLL4 PLEK ODR4 ANKRD30B RSBN1 L3MBTL2 ZNF595 ADAMTS4 KRT15 ABCC11 SLC4A2 HOOK1 DNAAF11 PDZRN4 KRAS SLC4A4 ELMO2 SYCP2 EVI5 DTX2 CSPG4 MAST4 BEST4 PPP1R12A FSCB ZNF860 BCR PDE4DIP PRIM2 PRTG PRR5 PNLIP CAPN6 GNRHR ARHGAP35 RBM26 HS3ST2 KRTAP10-10 OR13C2 ELOA2 ABCA3 TBC1D9B SIGLEC1 ZNF607 CYP21A2 SMAD4 ZNF556 CHD3 FANCF AFF2 ANKRD36B HK3 NR4A2 YLPM1

Column: pone.0149833.s006.xlsx-S3_Table-Unnamed_1
Caption: small deletions and 22 and 19 insertions and 6 and 5 splice region variants. **S3**  Summary of exomic somatic variants identified in SB.06 by whole genome sequencing; see S5 Table for annotation legend.(XLSX)  Click here for additional data file
Genes (130): RRP12 SLC8B1 LZTS1 SIRPA CSF1 PLXNA2 ZNF462 OR5H14 HLA-DQA1 TP53 TGM3 DNAH14 DMRTA2 SRRM4 MUC20 FAM20C TMEM35B TPM1 QRFPR SLC49A4 PLIN4 TGIF2LY TNFSF18 FREM2 CD24 CLSPN TRIM16 SAMD5 MCM7 PLXNB2 ZAN PLEKHG1 ZDBF2 ARHGAP22 AHNAK2 RABL2B THAP12 PLXNA1 CSGALNACT2 ZNF605 PADI3 SLITRK5 URB2 SALL1 ARHGAP21 MUC6 KRAS ITGAM GTF2F1 NR2F1 DYNC1I1 PHF2 CABP4 SHOC1 ZNF717 OR1Q1 PCDH11Y USP6 KNDC1 FLG2 BDKRB2 CHIT1 HRNR FLG MYO1D KLK12 AMOTL2 ANKRD26 ZNF292 STAU2 PIGB OR4C3 MYO3A ASXL2 QTGAL ADGRA2 SGSH USP1 NLGN4Y CCDC144A CFAP46 GABBR1 GBE1 ASIC4 DNAJC3 ZNF595 AOPEP BRPF3 MYT1 SLC4A8 TXNDC2 FAM186A KANSL1 ROBO2 SHROOM1 ZNF681 MUC12 TBX3 KRT24 FGFR4 GPR19 PRUNE2 KCNB2 KALRN PTPRH PRSS2 ZNF479 SYNE2 MATN2 LSS ACTR1A TLX3 MRTFB SELENOP PCDHB10 LCT OGA MUC17 OR4C45 NUMA1 KIF4B RPGRIP1L SPMIP8 CFAP53 CTIF RNF111 TTN RADIL ADAM21 TRPS1
